Gene lists read by software from the paper's tables and supplementary files (Rummagene). Names were converted to human gene symbols, whatever the organism studied; row order is not kept.

Genes (15): ACKR2, C12orf57, C2, C3, C4A, C5, C6, C7, C9, DIO2, DIO3, MAB21L3, PLAC8, SUPT20H, UBA7
Column: atv-38-2718-s003.xls-Metadata_Template-Unnamed_8

Paper: PMC6217969
